Paper: PMC2674368
Source: Rummagene, which extracts columns of genes from supplementary tables. Genes are given as human symbols even where the study used another organism, and not in the table's order.

Column: v1.xml-Table_1-Target_gene
Genes (5): CREBBP, EP300, NCOA1, NCOA2, NCOA3

Column: v1.xml-Table_3-Target_moleculeb
Genes (5): AR, CREBBP, EP300, NCOA1, NCOA2
